Paper: PMC9498881
Source: Rummagene, which extracts columns of genes from supplementary tables. Genes are given as human symbols even where the study used another organism, and not in the table's order.

Column: genes-13-01520.nxml--Gene_Symbol
Caption: by analyzing the AD vs. HC comparison group, and this result is shown in **Table A5**  SNP clustering result on the VBM measures for the AD vs. HC comparison. The SNP and the corresponding closest genes are listed for each resulting cluster or groupGeneADAMTS4RP11-138I18.2SPI1CELF1AP001257.1MS4A6APICALMRNU6-560PFERMT2ADAM10KAT8PVRL2APOEBIN1INPP5DCASS4RP11-61G19.1MEF2C-AS1HLA-DRB1AL355353.1CD2APGPR141EPDR1NYAP1EPHA1-AS1PTK2B
Genes (15): ECHDC3 HLA-DRB1 CLNK CD2AP GPR141 EPHA1 ZCWPW1 CR1 INPP5D NYAP1 ADAMTS4 PTK2B PILRA BIN1 CLU

Column: genes-13-01520.nxml--Gene_Symbol_1
Genes (17): NECTIN2 PICALM CASS4 CELF1 KAT8 MS4A2 SCIMP ADAM10 ABCA7 FERMT2 SLC24A4 CD33 ECHDC3 MS4A6A SPI1 APOE ABI3

Column: genes-13-01520.nxml--Unnamed_2
Genes (9): ABCA7 CD33 CR1 SLC24A4 EPDR1 CNN2 EPHA1 PILRA ZCWPW1

Column: genes-13-01520.nxml--Unnamed_5
Genes (19): FERMT2 PICALM BIN1 ADAM10 NYAP1 SPI1 KAT8 HLA-DRB1 NECTIN2 APOE CASS4 ADAMTS4 EPDR1 PTK2B GPR141 MS4A6A CELF1 CD2AP INPP5D
